Source: Rummagene, which extracts columns of genes from supplementary tables. Genes are given as human symbols even where the study used another organism, and not in the table's order.

Genes (487): AEBP2, AHR, ARID3A, ARNT, ARX, ASCL1, ASCL2, ATF1, ATF2, ATF3, ATF4, ATF5, ATF6, ATF6B, BACH1, BACH2, BARHL2, BCL6, BCLAF1, BHLHE22, BHLHE40, BHLHE41, BMAL1, CBFB, CDX2, CEBPB, CEBPD, CEBPG, CEBPZ, CLOCK, CREB1, CREB3L1, CREB3L2, CREB5, CREBL2, CREM, CRX, CTCF, CUX1, CUX2, DDIT3, DLX1, DLX2, DLX3, DLX4, DLX5, DLX6, DMBX1, DMRTA2, DRGX, E2F1, E2F2, E2F3, E2F4, E2F5, E2F6, E2F7, E2F8, EGR1, EGR2, EGR3, EGR4, ELF1, ELF2, ELF3, ELF5, ELK1, ELK3, ELK4, EMX2, EN1, EN2, EOMES, ERF, ERG, ESRRG, ETS1, ETS2, ETV3, ETV4, ETV5, ETV6, FEZF2, FOS, FOSB, FOSL1, FOSL2, FOXA1, FOXA2, FOXA3, FOXC1, FOXF1, FOXG1, FOXI2, FOXJ2, FOXJ3, FOXK1, FOXK2, FOXN2, FOXN3, FOXN4, FOXO1, FOXO3, FOXO4, FOXO6, FOXP1, FOXP2, FOXP4, GABPA, GABPB1, GATA2, GATA3, GBX2, GLI1, GLI2, GLIS2, GLIS3, GMEB2, GRHL2, GSX1, GSX2, HBP1, HES1, HES4, HESX1, HEY1, HEY2, HEYL, HIC1, HIF1A, HINFP, HIVEP1, HIVEP2, HIVEP3, HMBOX1, HMX1, HOXA1, HOXA10, HOXA11, HOXA2, HOXA3, HOXA4, HOXA5, HOXA6, HOXA7, HOXA9, HOXB1, HOXB13, HOXB2, HOXB3, HOXB4, HOXB5, HOXB6, HOXB8, HOXB9, HOXC10, HOXC11, HOXC6, HOXC8, HOXC9, HOXD1, HOXD10, HOXD11, HOXD13, HOXD3, HOXD9, HSF1, HSF2, HSF4, IKZF1, IKZF2, IRF1, IRF2, IRF3, IRF7, IRX5, ISL1, ISL2, ISX, JDP2, JUN, JUNB, JUND, KLF10, KLF11, KLF12, KLF13, KLF16, KLF2, KLF4, KLF5, KLF6, KLF7, KLF9, LBX2, LEF1, LHX1, LHX2, LHX4, LHX5, LHX9, MAF, MAFB, MAFF, MAFG, MAFK, MAX, MAZ, MBD1, MECOM, MECP2, MEF2A, MEF2C, MEIS1, MGA, MITF, MSX1, MSX2, MXI1, MYBL2, MYC, MYCL, MYCN, MZF1, NEUROD1, NEUROG1, NFATC1, NFATC2, NFATC3, NFE2L1, NFE2L2, NFIA, NFIB, NFIC, NFIL3, NFIX, NFKB1, NFKB2, NFYA, NFYB, NFYC, NHLH1, NKX2-1, NKX2-2, NKX2-8, NKX3-1, NKX6-1, NKX6-2, NR1D1, NR1H2, NR2F1, NR2F2, NR2F6, NR3C1, NR3C2, NR4A1, NRF1, OLIG2, OLIG3, ONECUT1, ONECUT2, ONECUT3, OSR2, OTP, OTX1, OTX2, OVOL1, PATZ1, PAX1, PAX2, PAX5, PAX6, PAX7, PBX1, PBX3, PBX4, PHOX2A, PHOX2B, PKNOX1, PKNOX2, PLAG1, PLAGL1, POU2F1, POU2F2, POU3F1, POU3F2, POU3F3, POU4F1, POU4F2, POU5F1, PPARA, PPARD, PRDM1, PRRX1, PTF1A, PURA, RARA, RARB, RARG, RAX, RCOR1, REL, RELA, RELB, REST, RFX1, RFX2, RFX3, RFX4, RFX5, RFX6, RORA, RORB, RREB1, RUNX1, RUNX2, RXRA, RXRB, RXRG, SALL2, SALL3, SALL4, SETBP1, SETDB1, SHOX2, SIX1, SIX2, SIX3, SIX4, SIX5, SIX6, SMAD1, SMAD2, SMAD4, SMAD9, SMARCA1, SMARCC1, SNAI1, SNAPC4, SOHLH2, SOX1, SOX10, SOX11, SOX12, SOX2, SOX21, SOX3, SOX4, SOX5, SOX6, SOX8, SOX9, SP1, SP2, SP3, SP4, SP5, SREBF1, SREBF2, SRF, STAT1, STAT2, STAT3, TBX1, TBX22, TBX3, TBX4, TBX5, TCF12, TCF21, TCF3, TCF4, TCF7, TCF7L1, TCF7L2, TEAD1, TEAD2, TEAD3, TEF, TF, TFAP2A, TFAP2C, TFAP4, TFCP2, TFDP1, TFDP2, TFE3, TGIF1, TGIF2, THAP1, THRA, THRB, TLX2, TLX3, TP53, TRPS1, UBTF, UNCX, USF2, VAX1, VEZF1, VSX2, XBP1, YBX1, YY1, ZBTB14, ZBTB17, ZBTB26, ZBTB33, ZBTB49, ZBTB7A, ZBTB7B, ZBTB7C, ZEB1, ZFHX2, ZFHX3, ZFP30, ZFP62, ZFP64, ZFP82, ZFX, ZFY, ZHX1, ZIC1, ZIC2, ZIC4, ZMIZ1, ZNF141, ZNF143, ZNF148, ZNF155, ZNF189, ZNF202, ZNF217, ZNF219, ZNF236, ZNF251, ZNF267, ZNF274, ZNF281, ZNF282, ZNF300, ZNF326, ZNF337, ZNF33A, ZNF345, ZNF384, ZNF407, ZNF420, ZNF426, ZNF429, ZNF43, ZNF431, ZNF444, ZNF445, ZNF467, ZNF471, ZNF480, ZNF513, ZNF549, ZNF568, ZNF580, ZNF606, ZNF607, ZNF615, ZNF616, ZNF628, ZNF655, ZNF667, ZNF672, ZNF675, ZNF678, ZNF681, ZNF718, ZNF740, ZNF75A, ZNF76, ZNF773, ZNF786, ZNF787, ZNF814, ZNF85, ZNF883, ZNF90, ZNF93, ZSCAN30, ZXDC
Column: mmc5.xlsx-Ectoderm-Unnamed_1; mmc5.xlsx-Ectoderm-Unnamed_4; mmc5.xlsx-Ectoderm-Unnamed_7; mmc5.xlsx-Ectoderm-Unnamed_10; mmc5.xlsx-Ectoderm-Unnamed_13; and 7 more
Caption: and NKX2-1 in lung epithelial progenitors (Hawkins et al., 2017) (Figures 3D and S3B–S3D; **Table S4**)  Table S4. Specific TFs in the three germ layers, related to Figure 3

Genes (438): AHR, ARID3A, ARNT, ARNT2, ASCL1, ASCL2, ATF1, ATF2, ATF3, ATF4, ATF5, ATF6, ATF6B, BACH1, BACH2, BARX1, BBX, BCL11A, BCL6, BCLAF1, BHLHE40, CBFB, CDX1, CDX2, CEBPB, CEBPD, CEBPG, CEBPZ, CLOCK, CREB1, CREB3, CREB3L1, CREB3L2, CREB3L4, CREB5, CREBL2, CREM, CTCF, CUX1, CUX2, DBP, DDIT3, DEAF1, DLX4, DLX5, E2F1, E2F2, E2F3, E2F4, E2F5, E2F6, E2F7, E2F8, E4F1, EBF3, EGR1, EGR2, EGR3, EHF, ELF1, ELF2, ELF3, ELF4, ELF5, ELK1, ELK3, ELK4, ERG, ESRRA, ESRRG, ETS1, ETS2, ETV1, ETV2, ETV3, ETV4, ETV5, ETV6, FOS, FOSB, FOSL1, FOSL2, FOXA1, FOXA2, FOXA3, FOXC1, FOXF1, FOXF2, FOXJ1, FOXJ2, FOXJ3, FOXK1, FOXK2, FOXN3, FOXO1, FOXO3, FOXO4, FOXO6, FOXP1, FOXP2, FOXP4, FOXQ1, GABPA, GABPB1, GATA2, GATA3, GATA4, GATA5, GATA6, GLI3, GLIS2, GLIS3, GMEB1, GMEB2, GRHL1, GRHL2, GTF2IRD1, HES6, HEY1, HIC1, HIF1A, HINFP, HIVEP1, HIVEP2, HIVEP3, HMGA2, HMGB3, HNF1A, HNF1B, HNF4A, HNF4G, HOXA1, HOXA10, HOXA11, HOXA3, HOXA4, HOXA5, HOXA6, HOXA7, HOXA9, HOXB2, HOXB4, HOXB5, HOXB7, HOXB9, HOXC10, HOXC11, HOXC6, HOXC8, HOXD10, HOXD9, HSF1, HSF2, IKZF2, IRF1, IRF2, IRF3, IRF5, IRF6, IRF7, IRF8, IRX1, ISL1, ISX, JDP2, JUN, JUNB, JUND, KLF10, KLF11, KLF12, KLF13, KLF16, KLF2, KLF3, KLF4, KLF5, KLF6, KLF7, KLF8, KLF9, LEF1, MAF, MAFB, MAFF, MAFG, MAFK, MAX, MAZ, MECOM, MEF2A, MEF2D, MEIS1, MGA, MITF, MLX, MLXIP, MNX1, MSX2, MTA3, MXD1, MXD4, MXI1, MYB, MYBL2, MYC, MYCN, MZF1, NEUROD1, NEUROG3, NFAT5, NFATC1, NFATC2, NFATC3, NFATC4, NFE2L1, NFE2L2, NFE2L3, NFIA, NFIC, NFIL3, NFIX, NFKB1, NFKB2, NFYA, NFYB, NKX2-1, NKX3-1, NR1D1, NR1D2, NR1H2, NR1H3, NR1I2, NR2C1, NR2F1, NR2F2, NR2F6, NR3C1, NR4A2, NRF1, ONECUT1, ONECUT2, OVOL2, PATZ1, PAX2, PAX3, PAX8, PBX1, PBX2, PBX3, PDX1, PITX1, PITX2, PKNOX1, POU2F1, POU2F3, POU3F1, POU6F2, PPARA, PPARG, PRRX1, PTF1A, RARA, RARG, RBPJ, RCOR1, REL, RELA, RELB, REST, RFX1, RFX2, RFX3, RFX5, RFX6, RFX7, RORA, RREB1, RUNX1, RUNX2, RXRA, RXRB, SETDB1, SIX2, SIX3, SIX4, SIX5, SMAD1, SMAD2, SMAD3, SMAD9, SMARCA1, SMARCC2, SNAI1, SOX10, SOX11, SOX12, SOX13, SOX15, SOX17, SOX2, SOX21, SOX3, SOX4, SOX5, SOX6, SP1, SP2, SP3, SP4, SP5, SP6, SPDEF, SPIB, SREBF1, SREBF2, SRF, STAT1, STAT2, STAT3, STAT5B, STAT6, TBX1, TBX2, TBX3, TBX4, TCF12, TCF21, TCF3, TCF4, TCF7, TCF7L1, TCF7L2, TEAD1, TEAD2, TEAD3, TEAD4, TEF, TF, TFAP2A, TFAP2C, TFCP2, TFDP1, TFDP2, TFE3, TFEB, TFEC, TGIF1, TGIF2, THRA, THRB, TP53, TP73, UBTF, USF2, VEZF1, XBP1, YBX1, YEATS4, YY1, ZBTB17, ZBTB2, ZBTB35, ZBTB37, ZBTB41, ZBTB49, ZBTB7A, ZBTB7B, ZBTB7C, ZEB1, ZFHX2, ZFP1, ZFP2, ZFP42, ZFP64, ZFPM1, ZFY, ZHX1, ZIC1, ZKSCAN1, ZMIZ1, ZNF141, ZNF143, ZNF16, ZNF18, ZNF182, ZNF189, ZNF200, ZNF202, ZNF207, ZNF219, ZNF236, ZNF263, ZNF274, ZNF317, ZNF329, ZNF331, ZNF35, ZNF354A, ZNF391, ZNF394, ZNF398, ZNF414, ZNF430, ZNF461, ZNF467, ZNF496, ZNF500, ZNF507, ZNF519, ZNF524, ZNF573, ZNF585B, ZNF592, ZNF599, ZNF600, ZNF620, ZNF628, ZNF646, ZNF672, ZNF689, ZNF71, ZNF711, ZNF74, ZNF740, ZNF746, ZNF76, ZNF761, ZNF768, ZNF777, ZNF787, ZNF813, ZNF814, ZNF821, ZNF85, ZNF91, ZSCAN16, ZXDB
Column: mmc5.xlsx-Endoderm-Unnamed_1; mmc5.xlsx-Endoderm-Unnamed_4; mmc5.xlsx-Endoderm-Unnamed_7; mmc5.xlsx-Endoderm-Unnamed_10; mmc5.xlsx-Endoderm-Unnamed_13; and 3 more
Caption: and NKX2-1 in lung epithelial progenitors (Hawkins et al., 2017) (Figures 3D and S3B–S3D; **Table S4**)  Table S4. Specific TFs in the three germ layers, related to Figure 3

Genes (523): ALX1, ALX3, ALX4, ARID5A, ARID5B, ARNT, ARNT2, ASCL1, ASCL2, ATF1, ATF3, ATF4, ATF6, ATF6B, ATOH7, ATOH8, BACH1, BACH2, BARX1, BATF, BATF3, BCL6, BCL6B, BCLAF1, BHLHE40, BHLHE41, BMAL1, CDX1, CDX2, CEBPB, CEBPD, CEBPG, CIC, CLOCK, CREB1, CREB3, CREB3L1, CREB3L2, CREB5, CREBL2, CREM, CTCF, CUX1, CUX2, DBP, DDIT3, DEAF1, DLX1, DLX2, DLX3, DLX4, DLX5, DMRT3, DRGX, E2F1, E2F2, E2F3, E2F4, E2F5, E2F6, E2F7, E2F8, E4F1, EBF2, EBF4, EGR1, EGR2, EGR3, EGR4, EHF, ELF1, ELF2, ELF3, ELF4, ELF5, ELK1, ELK3, ELK4, EMX1, EMX2, EN1, EN2, EOMES, ERF, ERG, ESR1, ESRRA, ESRRB, ETS1, ETS2, ETV3, ETV4, ETV5, EVX2, FEV, FIZ1, FLI1, FOS, FOSB, FOSL1, FOSL2, FOXA1, FOXA2, FOXA3, FOXC1, FOXD2, FOXF1, FOXF2, FOXG1, FOXI2, FOXJ1, FOXJ2, FOXJ3, FOXK1, FOXL1, FOXL2, FOXN2, FOXN3, FOXO1, FOXO3, FOXO4, FOXO6, FOXP1, FOXP2, FOXP3, FOXP4, FOXQ1, GABPA, GABPB1, GATA2, GATA3, GATA4, GATA5, GATA6, GLI1, GLIS2, GLIS3, GMEB2, GRHL1, GSC, HBP1, HES4, HESX1, HEYL, HIC1, HINFP, HIVEP1, HIVEP2, HLF, HMGA2, HMGB1, HMGB3, HMX1, HNF1A, HNF1B, HNF4A, HNF4G, HOMEZ, HOXA1, HOXA10, HOXA11, HOXA13, HOXA2, HOXA3, HOXA4, HOXA5, HOXA6, HOXA7, HOXA9, HOXB13, HOXB2, HOXB4, HOXB5, HOXB6, HOXB7, HOXB8, HOXB9, HOXC10, HOXC11, HOXC13, HOXC6, HOXC8, HOXC9, HOXD1, HOXD10, HOXD11, HOXD13, HOXD3, HOXD4, HOXD8, HOXD9, HSF1, HSF2, HSF4, IKZF1, IRF1, IRF2, IRF3, IRF7, IRF8, IRX3, IRX5, JAZF1, JDP2, JUN, JUNB, JUND, KLF1, KLF10, KLF12, KLF13, KLF14, KLF15, KLF16, KLF2, KLF3, KLF4, KLF5, KLF6, KLF8, KLF9, LBX2, LEF1, LHX1, LHX2, LHX6, LHX8, LHX9, LIN28A, LMX1A, MAF, MAFB, MAFF, MAFG, MAFK, MAX, MAZ, MBD4, MECP2, MEF2A, MEF2C, MEF2D, MEIS1, MEIS3, MEOX1, MEOX2, MGA, MITF, MLX, MLXIPL, MNT, MSC, MSX1, MSX2, MTF1, MXD1, MXD4, MXI1, MYB, MYBL1, MYBL2, MYC, MYCN, MYF5, MYF6, MYOD1, MYOG, NEUROD1, NEUROG1, NFAT5, NFATC1, NFATC2, NFATC3, NFATC4, NFE2, NFE2L1, NFE2L2, NFE2L3, NFIB, NFIC, NFIL3, NFIX, NFKB1, NFKB2, NFYA, NFYB, NFYC, NHLH1, NKX2-3, NKX2-5, NKX3-2, NR0B1, NR1H2, NR1H3, NR2C1, NR2C2, NR2F1, NR2F2, NR2F6, NR3C1, NRF1, ONECUT2, PATZ1, PAX1, PAX2, PAX3, PAX6, PAX8, PAX9, PBX1, PBX3, PITX2, PITX3, PKNOX1, PLAGL1, POU2F1, POU2F2, POU3F1, POU4F1, PPARA, PPARG, PRDM1, PRDM16, PRRX2, RARA, RARB, RARG, RAX, RBPJ, RCOR1, REL, RELA, RELB, REST, RFX1, RFX2, RFX3, RFXANK, RORA, RUNX1, RUNX2, RUNX3, RXRA, RXRG, SETBP1, SETDB1, SHOX, SHOX2, SIM1, SIX2, SIX4, SMAD1, SOX11, SOX12, SOX13, SOX17, SOX4, SOX5, SOX8, SOX9, SP1, SP2, SP3, SP4, SP5, SP7, SP9, SPDEF, SPI1, SPIB, SREBF1, SREBF2, SRF, STAT1, STAT2, STAT3, STAT4, STAT5A, STAT5B, STAT6, TBR1, TBX1, TBX15, TBX18, TBX19, TBX4, TCF12, TCF15, TCF21, TCF4, TCF7, TCF7L1, TCF7L2, TEAD1, TEAD2, TEAD3, TEAD4, TEF, TERF1, TF, TFAP2A, TFAP2B, TFAP2C, TFAP4, TFCP2, TFDP1, TFE3, TFEB, TGIF1, TGIF2, THAP1, THAP11, THRB, TLX1, TP53, TP73, TWIST1, UNCX, USF2, VDR, VEZF1, WT1, XBP1, YBX1, YY1, ZBED1, ZBTB14, ZBTB17, ZBTB4, ZBTB49, ZBTB5, ZBTB7A, ZBTB7B, ZEB1, ZFHX2, ZFP3, ZFP91, ZFX, ZFY, ZHX3, ZIC1, ZIC3, ZKSCAN1, ZMIZ1, ZNF140, ZNF143, ZNF148, ZNF16, ZNF181, ZNF189, ZNF202, ZNF212, ZNF226, ZNF229, ZNF256, ZNF260, ZNF263, ZNF264, ZNF274, ZNF281, ZNF300, ZNF319, ZNF32, ZNF324B, ZNF331, ZNF341, ZNF35, ZNF354A, ZNF362, ZNF383, ZNF394, ZNF398, ZNF408, ZNF418, ZNF467, ZNF471, ZNF480, ZNF484, ZNF491, ZNF502, ZNF510, ZNF513, ZNF519, ZNF528, ZNF540, ZNF548, ZNF562, ZNF567, ZNF594, ZNF600, ZNF616, ZNF624, ZNF655, ZNF660, ZNF665, ZNF670, ZNF672, ZNF674, ZNF681, ZNF684, ZNF692, ZNF697, ZNF700, ZNF701, ZNF713, ZNF76, ZNF765, ZNF768, ZNF771, ZNF775, ZNF79, ZNF792, ZNF800, ZNF805, ZNF808, ZNF836, ZNF846, ZNF853, ZNF875, ZSCAN16, ZSCAN2, ZSCAN29, ZXDB
Column: mmc5.xlsx-Mesoderm-Unnamed_1; mmc5.xlsx-Mesoderm-Unnamed_4; mmc5.xlsx-Mesoderm-Unnamed_7; mmc5.xlsx-Mesoderm-Unnamed_10; mmc5.xlsx-Mesoderm-Unnamed_13; and 15 more
Caption: and NKX2-1 in lung epithelial progenitors (Hawkins et al., 2017) (Figures 3D and S3B–S3D; **Table S4**)  Table S4. Specific TFs in the three germ layers, related to Figure 3

Genes (2406): A2M, AASDHPPT, ABAT, ABCC5, ABCC9, ABHD11, ABI2, ABLIM1, ACAA2, ACADVL, ACAN, ACAP3, ACLY, ACO2, ACSL3, ACSS1, ACTA2, ACTB, ACTC1, ACTG1, ACTG2, ACTN1, ACTN2, ACTN4, ACTR1A, ACTR3, ACVR1B, ACVR2A, ADA2, ADAM10, ADAM12, ADAMTS1, ADAMTS12, ADAMTS4, ADAMTS5, ADAMTS9, ADCY2, ADCY3, ADCY6, ADD2, ADD3, ADGRA2, ADGRA3, ADGRG1, ADGRG6, ADGRL2, ADGRV1, ADI1, ADO, ADRB3, AFAP1, AFAP1L2, AFDN, AFP, AGO1, AGPAT2, AGR2, AGR3, AHDC1, AHNAK, AHR, AIF1, AIF1L, AIG1, AJUBA, AK4, AKAP1, AKAP12, AKAP9, AKIRIN1, AKR1B1, AKT1, ALCAM, ALDH18A1, ALDH1A1, ALDOA, ALKBH5, AMER2, AMOTL2, ANGPT2, ANGPTL4, ANK2, ANK3, ANKRD10, ANKRD12, ANKRD13B, ANKRD50, ANKS1A, ANO1, ANO8, ANP32A, ANP32E, ANPEP, ANXA1, ANXA11, ANXA13, ANXA2, ANXA3, ANXA4, ANXA6, AOPEP, AP1S2, AP2S1, APBA2, APC2, APCDD1, API5, APLP1, APLP2, APMAP, APOA1, APOD, APOE, APP, APRT, AQP3, ARC, ARF3, ARHGAP21, ARHGAP23, ARHGAP24, ARHGAP28, ARHGAP29, ARHGAP33, ARHGAP5, ARHGDIA, ARHGDIB, ARHGEF12, ARHGEF17, ARHGEF26, ARHGEF3, ARHGEF7, ARID1A, ARID3A, ARID3B, ARK2C, ARL3, ARL4A, ARL4C, ARL6IP1, ARL8A, ARLN, ARMCX3, ARPC1A, ARPC1B, ARPC2, ARPC3, ARPC5, ARRB2, ARSD, ARX, ASAH1, ASAP2, ATAT1, ATCAY, ATF3, ATL1, ATN1, ATP1A1, ATP1A2, ATP1A3, ATP1B1, ATP1B2, ATP2A1, ATP2A2, ATP2B1, ATP2C1, ATP5IF1, ATP5MC3, ATP5ME, ATP6AP1, ATP6AP2, ATP6V0E1, ATP6V0E2, ATP6V1A, ATP6V1B2, ATP6V1F, ATP6V1G1, ATP9A, ATXN7L3B, AUTS2, AXL, B2M, B3GNT5, BACE2, BACH2, BAIAP3, BAMBI, BASP1, BAX, BAZ1B, BAZ2B, BBX, BCAM, BCAT1, BCL11A, BCL2L1, BCL2L11, BCL2L12, BCL2L13, BCL3, BCL7A, BEX1, BEX4, BGN, BHLHE40, BLCAP, BMP1, BMP2, BMP4, BMP5, BMP7, BNC2, BNIP3, BNIP3L, BOC, BRD3, BRI3, BRSK2, BRWD1, BSDC1, BSG, BST2, BTF3L4, BTG1, BTG2, BTG3, BZW2, C11orf96, C12orf75, C14orf132, C1QB, C1QTNF3, C1QTNF5, C1orf198, C20orf96, C5orf15, C6orf132, CA11, CA12, CABLES1, CACNA1A, CACNA2D2, CACNB3, CACNG4, CADM1, CADM3, CADM4, CADPS, CALCOCO1, CALD1, CALM1, CALM2, CALM3, CALR, CALU, CAMK2N1, CAMSAP1, CAMTA1, CANX, CAP1, CAP2, CAPN12, CAPN6, CAPNS1, CAPZA2, CAPZB, CARMIL1, CASK, CAST, CAV1, CAVIN1, CBFA2T2, CBLB, CBX2, CBX4, CCBE1, CCDC198, CCDC3, CCDC32, CCDC47, CCDC80, CCDC88A, CCL14, CCL2, CCL21, CCL22, CCL23, CCL24, CCL3, CCN1, CCN2, CCND1, CCND2, CCND3, CCNG1, CCNG2, CCNI, CCT2, CCT3, CCT4, CCT5, CCT7, CCZ1, CD151, CD164, CD200, CD248, CD276, CD44, CD47, CD55, CD59, CD63, CD68, CD74, CD81, CD82, CD9, CD99, CDC25A, CDC25B, CDC42EP1, CDC42EP3, CDC50A, CDH1, CDH11, CDH12, CDH13, CDH15, CDH17, CDH19, CDH2, CDH22, CDH23, CDH24, CDH26, CDH6, CDHR5, CDK16, CDK18, CDK2AP2, CDK6, CDKN1A, CDKN1C, CDX1, CDX2, CEBPB, CEBPD, CELF1, CELF2, CELF3, CELF4, CELF5, CELSR1, CELSR2, CEMIP2, CENPF, CENPV, CENPW, CEP170, CERCAM, CERS2, CERS6, CETN2, CFAP90, CFL1, CFL2, CFLAR, CGNL1, CHAD, CHAMP1, CHCHD10, CHD4, CHD7, CHGA, CHGB, CHMP1B, CHPF, CHRNA1, CHRNB1, CHRND, CHST11, CHST2, CHST3, CHSY1, CILP2, CIMAP3, CITED2, CKAP4, CKB, CLASP1, CLASP2, CLCN5, CLDN1, CLDN11, CLDN19, CLDN3, CLDN4, CLDN5, CLDN6, CLDN7, CLEC11A, CLIC1, CLIC4, CLIC5, CLIP3, CLK3, CLPTM1, CLSTN1, CLSTN2, CLSTN3, CLTA, CLU, CMBL, CMIP, CMTM4, CMTM8, CNDP2, CNIH2, CNMD, CNN1, CNN2, CNN3, CNP, CNPY2, CNTN2, CNTNAP1, COA3, COA8, COBLL1, COL11A1, COL11A2, COL12A1, COL13A1, COL14A1, COL15A1, COL16A1, COL18A1, COL1A1, COL1A2, COL24A1, COL27A1, COL2A1, COL3A1, COL4A1, COL4A2, COL4A5, COL5A1, COL5A2, COL5A3, COL6A1, COL6A2, COL6A3, COL8A1, COL8A2, COL9A1, COL9A2, COL9A3, COLEC12, COPS8, COPZ2, CORO1C, CORO2B, COTL1, COX5A, COX5B, COX6A1, COX7C, COXFA4L2, CPD, CPE, CPEB4, CPM, CPS1, CPXM1, CRABP1, CRABP2, CRB2, CREB3L1, CREB3L2, CREB3L3, CREB5, CRIP2, CRISPLD1, CRISPLD2, CRMP1, CRTAP, CRYAB, CRYL1, CS, CSF1R, CSGALNACT1, CSNK1D, CSNK1E, CSPG4, CSRNP1, CSRP1, CST3, CSTB, CTHRC1, CTNNB1, CTNND1, CTSB, CTSC, CTSD, CTSH, CTSL, CTSZ, CTXN1, CUEDC2, CUTA, CUX1, CXADR, CXCL1, CXCL12, CXCL14, CXCL16, CXCL2, CXCL3, CXCL8, CXXC4, CXXC5, CYB5A, CYBA, CYBRD1, CYFIP2, CYGB, CYP1B1, CYP26B1, CYP2E1, CYP2S1, CYP2W1, CYS1, CYTH3, CYTL1, CYYR1, DAAM1, DAAM2, DAB2, DACH1, DACT1, DACT3, DAG1, DAZAP2, DBI, DBN1, DCAF7, DCHS1, DCLK1, DCN, DCTN1, DCTN2, DCX, DDAH2, DDIT3, DDIT4, DDR1, DDR2, DDX1, DDX17, DDX21, DDX24, DDX3Y, DDX5, DEGS1, DEGS2, DEK, DENND5B, DES, DHRS3, DHX40, DHX9, DIO3, DIPK2A, DKK3, DLC1, DLG5, DLGAP4, DLK1, DLL3, DLX2, DNAJC1, DNAJC11, DNALI1, DNER, DNM1L, DNMT3B, DNPH1, DOCK6, DPP4, DPYSL2, DPYSL3, DPYSL4, DPYSL5, DRAXIN, DRC4, DSC2, DSE, DSG2, DSP, DST, DSTN, DTD1, DTX3, DTX4, DUSP2, DUSP21, DUSP23, DUSP3, DUSP4, DUSP6, DUSP8, DYNC1H1, DYNC1I2, DYNC1LI2, DYNLL2, DYNLRB1, DYNLT1, EBF1, EBF3, ECH1, ECHS1, ECRG4, EDIL3, EDN1, EDNRA, EDNRB, EEF1B2, EFEMP1, EFHC1, EFHD2, EFNA1, EFNB1, EFNB2, EFNB3, EGFL6, EGFL7, EGFLAM, EGLN1, EGR2, EGR3, EHD2, EIF1, EIF1B, EIF2S2, EIF3A, EIF3M, EIF4G2, EIF5A, EIF5A2, ELAVL2, ELAVL3, ELAVL4, ELF3, ELK3, ELMO1, ELN, EMC10, EMID1, EMILIN1, EMP1, EMP2, EMX2, ENAH, ENC1, ENG, ENO1, ENO2, ENPEP, ENPP2, EPAS1, EPB41, EPB41L1, EPB41L2, EPB41L5, EPC1, EPCAM, EPHA2, EPHX1, EPS8, EPS8L3, EPYC, ERBB3, ERBB4, ERC1, ERC2, ERF, ERO1A, ERP29, ERRFI1, ESAM, ESRP1, ETFB, ETS1, ETS2, ETV5, EVL, EWSR1, EYA1, EYA2, EYA4, EZH2, EZR, F13A1, F2R, F2RL1, FABP1, FADS1, FADS2, FAM114A1, FAM162A, FAM162B, FAM20C, FAM219A, FAM219B, FAM222B, FAR2, FARP1, FAT1, FAT4, FBL, FBLIM1, FBLN1, FBLN5, FBN1, FBN2, FBN3, FBXO21, FBXO7, FCER1G, FCGRT, FDFT1, FDPS, FERMT2, FEZ1, FGB, FGFBP2, FGFBP3, FGFR1, FGFR2, FGFR3, FGFR4, FGFRL1, FGG, FHL1, FHL3, FIBIN, FIGN, FILIP1L, FKBP10, FKBP1A, FKBP5, FKBP9, FLNA, FLNB, FLNC, FLRT2, FLRT3, FMOD, FN1, FNBP1, FNBP1L, FNDC1, FNDC3B, FNDC5, FOS, FOSL1, FOSL2, FOXA1, FOXA2, FOXC1, FOXD3, FOXF1, FOXF2, FOXJ1, FOXM1, FOXO3, FOXP1, FOXP2, FOXP4, FOXQ1, FOXS1, FRAS1, FREM1, FREM2, FRMD4A, FRMD4B, FRS2, FRZB, FSCN1, FSTL1, FTH1, FTL, FXR1, FXYD3, FXYD5, FXYD6, FYN, FZD3, FZD4, FZD7, FZD8, FZD9, G6PC3, GABARAPL1, GABARAPL2, GADD45A, GADD45B, GALNT11, GALNT2, GANAB, GAP43, GAPDH, GAREM1, GAS1, GAS7, GASK1B, GATA3, GATA6, GATAD2A, GCC2, GDE1, GDF10, GDF11, GDF15, GDI1, GEM, GFPT1, GFPT2, GFRA1, GFRA3, GGT7, GINS2, GIPC1, GIT1, GJA1, GJC1, GLCE, GLI3, GLIPR2, GLS, GLT8D2, GLTP, GLUL, GNAI2, GNAO1, GNAQ, GNB1, GNB1L, GNB2, GNG11, GNG2, GNG3, GNS, GOLGA8A, GOLGB1, GOLIM4, GOLM1, GOLPH3, GPC1, GPC2, GPC3, GPC6, GPI, GPM6A, GPM6B, GPRC5A, GPRC5B, GPRC5C, GPX1, GPX3, GPX4, GRB14, GRB7, GRIA2, GRIN2D, GRINA, GRN, GRSF1, GSE1, GSN, GSTA1, GSTA4, GSTO1, GSTP1, GTF3C1, GTF3C2, GUCY1A1, GUCY1A2, GUCY1B1, GYPC, H1-0, H2AX, H2AZ1, H2AZ2, H4C3, HABP2, HACD3, HAND2, HAPLN1, HAS2, HDAC2, HDGF, HEBP2, HECTD4, HEPH, HERPUD1, HES1, HES4, HES5, HES6, HEY1, HEYL, HHIP, HIC1, HIF1A, HIF3A, HIGD1A, HINT1, HIPK2, HK1, HLA-A, HLA-B, HLA-C, HLA-E, HM13, HMCN1, HMG20B, HMGA1, HMGA2, HMGB1, HMGB2, HMGB3, HMGCR, HMGCS1, HMGCS2, HMGN1, HMGN2, HMOX1, HNF1B, HNRNPAB, HNRNPC, HNRNPD, HNRNPK, HNRNPM, HNRNPR, HOXA10, HOXA4, HOXA5, HOXA7, HOXA9, HOXB2, HOXB3, HOXB5, HOXB6, HOXB7, HOXB8, HOXB9, HOXC6, HOXD8, HOXD9, HPN, HS6ST1, HSBP1, HSD11B2, HSP90B1, HSPA12A, HSPA1A, HSPA1B, HSPA5, HSPB1, HSPB6, HSPD1, HSPG2, HTRA1, ICAM1, ID1, ID2, ID3, ID4, IDH1, IER3, IER5L, IFITM2, IFITM3, IFT25, IFT57, IGDCC3, IGDCC4, IGF1, IGF1R, IGF2, IGF2BP1, IGFBP2, IGFBP3, IGFBP4, IGFBP5, IGFBP7, IGLON5, IHH, IKZF4, IL11RA, IL13RA1, IL17RD, IL1R1, IL6ST, ILF3, ILK, INA, INSC, INSM1, IP6K2, IPO9, IQGAP2, IQSEC1, IRAG1, IRF1, IRS1, ISLR, ISX, ISYNA1, ITFG1, ITGA1, ITGA10, ITGA11, ITGA3, ITGA5, ITGA6, ITGA8, ITGAV, ITGB1, ITGB5, ITIH2, ITIH5, ITIH6, ITM2A, ITM2B, ITM2C, ITPK1, ITPKC, ITSN1, JADE3, JAM3, JARID2, JCAD, JOSD1, JPT1, JUNB, JUP, KANK2, KAT6A, KAT7, KAZN, KBTBD11, KCNC3, KCNH2, KCNJ15, KCNJ8, KCTD1, KDELR2, KDM1A, KDM2B, KDM3A, KDM4B, KDM5B, KDM6B, KIAA0408, KIAA1191, KIAA1217, KIDINS220, KIF12, KIF1A, KIF1B, KIF1C, KIF21A, KIF21B, KIF26B, KIF3A, KIF3B, KIF3C, KIF5A, KIF5C, KIF9, KIRREL1, KIRREL2, KLC1, KLF10, KLF2, KLF3, KLF4, KLF5, KLF6, KLF7, KLHDC8B, KLHL24, KLHL41, KLK1, KLK10, KLK6, KMT2A, KMT2E, KMT5B, KPNA2, KREMEN1, KREMEN2, KRT18, KRT19, KRT4, KRT8, KRT81, KTN1, L1CAM, LAD1, LAMA1, LAMA2, LAMA4, LAMA5, LAMB1, LAMB2, LAMB3, LAMC1, LAMC2, LAMC3, LAMP1, LAMP2, LAPTM4A, LAPTM4B, LAPTM5, LARP1, LASP1, LCOR, LDHA, LDHB, LDLR, LEF1, LENG8, LEPROT, LGALS1, LGALS12, LGALS13, LGALS3, LGALS3BP, LGALS4, LGALS8, LGI4, LHFPL6, LHX1, LIF, LIMA1, LIMCH1, LIMD2, LINGO1, LLGL2, LMBRD1, LMNA, LMNB1, LMNB2, LMO4, LMOD1, LOX, LOXL1, LOXL2, LPAR2, LPP, LRATD1, LRATD2, LRP1, LRP10, LRP11, LRPAP1, LRRC17, LRRC32, LRRC4B, LRRC59, LRRFIP1, LRRN1, LSAMP, LSM4, LSR, LTBP1, LTBP4, LUM, LYPD1, LZTS2, MAB21L1, MACF1, MACROH2A1, MACROH2A2, MAF1, MAFB, MAFF, MAGI1, MAL2, MAN1A1, MAN2A2, MAP1B, MAP1LC3B, MAP2, MAP2K4, MAP3K1, MAP3K13, MAP3K20, MAP4K4, MAP6, MAP7D1, MAPK6, MAPK8, MAPK8IP1, MAPK8IP2, MAPKAPK2, MAPRE1, MAPRE2, MAPT, MARCKS, MARCKSL1, MARVELD1, MAT2A, MATCAP1, MATN1, MATN2, MATN3, MATN4, MATR3, MAZ, MBOAT2, MBOAT7, MCAM, MCM2, MCM3, MCM7, MDFI, MDH2, MDK, MECOM, MED15, MEF2A, MEF2C, MEGF10, MEGF9, MEIS1, MEIS2, MEIS3, MEP1A, MEST, METRN, METRNL, MEX3A, MFAP4, MFGE8, MFHAS1, MGAT5, MGP, MGST1, MGST3, MIB1, MIDEAS, MIDN, MIF, MIMS2, MISP, MITF, MKI67, MKRN1, MLF1, MLLT1, MLLT11, MLXIP, MME, MMP14, MMP15, MMP16, MMP17, MMP2, MMP21, MOB3B, MOXD1, MPC2, MPRIP, MPST, MPZ, MPZL2, MRC2, MRFAP1L1, MRLN, MRPL32, MRPS26, MRS2, MSC, MSH2, MSH6, MSI1, MSI2, MSN, MSX1, MT-ATP6, MT-CO1, MT-CO2, MT-CO3, MT-CYB, MT-ND1, MT-ND2, MT-ND3, MT-ND4, MT2A, MTCL2, MTSS2, MUC1, MUC12, MUC13, MVB12A, MVB12B, MXI1, MXRA5, MXRA8, MYADM, MYBL2, MYC, MYCBP2, MYDGF, MYEF2, MYH11, MYH14, MYH3, MYH9, MYL1, MYL11, MYL12A, MYL12B, MYL4, MYL6, MYL9, MYLK, MYO10, MYO1B, MYO1C, MYO6, MYO9B, MYOCD, MYOD1, MYOG, MYT1, NACA, NACC1, NAMPT, NAPA, NARF, NASP, NAV1, NAV2, NBL1, NBPF1, NBPF10, NBPF15, NCAM1, NCAN, NCOA1, NCOA6, NCSTN, NDFIP1, NDN, NDRG1, NDRG2, NDRG4, NDUFA5, NDUFB2, NDUFB9, NEB, NEBL, NECAB1, NECAP1, NECTIN1, NECTIN2, NECTIN3, NEDD4L, NEDD9, NEFL, NEFM, NELL2, NES, NEU1, NEUROD1, NEXN, NFASC, NFE2L1, NFE2L2, NFIA, NFIB, NFIC, NFIX, NFKB2, NFKBIA, NFKBIZ, NGFR, NHERF1, NHERF2, NHLH1, NHLH2, NHP2, NHSL3, NIBAN2, NICOL1, NID1, NID2, NKAIN1, NKD1, NKIRAS2, NKX6-1, NLRP1, NLRP11, NLRP12, NLRP13, NME1, NMNAT2, NMRK1, NOL4L, NOP56, NOTCH1, NOTCH2, NOTCH3, NOVA1, NOVA2, NPC2, NPDC1, NPEPPS, NPHS1, NPHS2, NPNT, NR2F1, NR2F2, NR2F6, NR4A1, NR4A2, NR4A3, NRARP, NRBP2, NRCAM, NREP, NRK, NRP1, NRP2, NRXN1, NRXN2, NSD2, NSD3, NSG1, NSG2, NSMF, NT5DC2, NTN1, NTNG1, NTRK2, NUAK2, NUCLEOLIN, NUDC, NUDT3, NUPR1, NUSAP1, OAF, OAT, OAZ1, OAZ2, OBSL1, OCIAD2, ODC1, OGA, OGN, OLFM1, OLFM2, OLFM3, OLFML2A, OLFML2B, OLFML3, OLR1, ONECUT2, ORC4, OSR2, OVOL1, P3H2, P4HA1, P4HB, PA2G4, PABPC1, PABPN1, PAFAH1B1, PAFAH1B2, PAFAH1B3, PAG1, PAICS, PAK1, PAK2, PAK3, PAK4, PAK5, PALLD, PALM, PALS1, PAM, PANK3, PAPPA, PAPSS2, PARD3B, PARM1, PARP1, PARP11, PARP12, PARVA, PAX2, PAX3, PAX6, PAX7, PAX8, PBRM1, PBX1, PBX2, PBX3, PCBD1, PCBP4, PCDH18, PCDH7, PCDHGA12, PCED1A, PCMTD2, PCNA, PCOLCE, PCOLCE2, PCSK1N, PCSK7, PDCD4, PDE4DIP, PDE5A, PDE6B, PDGFC, PDGFRA, PDGFRB, PDHB, PDIA3, PDIA4, PDK1, PDLIM1, PDLIM2, PDLIM3, PDLIM4, PDLIM5, PDLIM7, PDPK1, PDPN, PEA15, PEAK1, PEAR1, PEBP1, PEG10, PELI1, PENK, PER1, PERP, PFKFB3, PFKL, PFN1, PFN2, PGAP1, PGD, PGF, PGK1, PGM2L1, PHACTR2, PHACTR4, PHC2, PHF19, PHF21B, PHGDH, PHIP, PHLDA1, PHLDB1, PHLDB2, PHYH, PIANP, PIGQ, PIK3R3, PIM1, PIM3, PITX1, PITX2, PKDCC, PKIA, PKM, PKNOX2, PKP4, PLA2G2A, PLA2R1, PLAC9, PLAGL1, PLAGL2, PLAT, PLAUR, PLCE1, PLD3, PLEC, PLEKHA1, PLEKHA4, PLEKHA6, PLEKHG2, PLEKHH1, PLEKHH2, PLEKHH3, PLEKHO1, PLIN2, PLK2, PLOD1, PLOD2, PLOD3, PLP1, PLPP3, PLS3, PLTP, PLVAP, PLXDC1, PLXDC2, PLXNA2, PLXNA3, PLXNB1, PLXNB2, PLXND1, PMEPA1, PMP22, PNKD, PNMA1, PNPLA2, PODXL, POLR2A, POLR2B, POLR2I, POMP, PON2, POSTN, POU2F1, POU2F2, POU3F3, PPDPF, PPIA, PPL, PPP1CA, PPP1R12A, PPP1R14B, PPP1R15A, PPP1R18, PPP1R9A, PPP2CB, PPP2R5E, PRDX1, PRDX2, PRDX4, PRDX6, PRELID1, PRELP, PREPL, PREX1, PRIMA1, PRKAB1, PRKAR1A, PRKDC, PRMT1, PRNP, PRPH, PRR13, PRRC2B, PRRC2C, PRRT2, PRSS8, PRTG, PRXL2A, PSAP, PSD3, PSMC4, PSMD1, PSMD8, PSME4, PTBP1, PTBP3, PTCH1, PTEN, PTGDS, PTGES3, PTGFRN, PTGR1, PTH1R, PTMA, PTMS, PTN, PTOV1, PTP4A1, PTPN13, PTPN14, PTPN3, PTPRD, PTPRF, PTPRN2, PTPRO, PTPRS, PTPRZ1, PTTG1, PTTG1IP, PTTG1IP2, PUF60, PUM2, PXN, PYGL, QKI, QPRT, RAB11B, RAB11FIP1, RAB11FIP2, RAB2B, RAB30, RAB31, RAB3A, RAB3IP, RAB5C, RAB6A, RAB7A, RABEP1, RABGAP1, RABL2B, RABL6, RACK1, RAD21, RAD23B, RAD54L2, RAI14, RALGDS, RAN, RANBP1, RAPSN, RARG, RASD1, RASL12, RASSF4, RBBP4, RBFOX1, RBFOX2, RBM23, RBM24, RBM47, RBM8A, RBMS1, RBMS3, RBP1, RBPJ, RBPMS, RBPMS2, RCC2, RCN2, RCOR2, RDX, REC8, REEP6, REG4, REPIN1, RERE, RETREG1, RFLNA, RFLNB, RFX2, RFX4, RGL3, RGMA, RGMB, RGS16, RGS2, RGS21, RGS22, RGS3, RGS5, RHBDD2, RHOB, RHOBTB3, RHOC, RHOJ, RIPK4, RIPOR1, RNASE1, RNASET2, RND3, RNF11, RNF130, RNF150, RNF19A, RNF220, RNF24, RNF44, ROBO2, ROBO3, ROR1, RPAIN, RPL12, RPL13, RPL14, RPL18A, RPL26, RPL29, RPL31, RPL35, RPL36A, RPL36AL, RPL37A, RPL41, RPL6, RPL7A, RPLP0, RPLP1, RPN2, RPS12, RPS18, RPS2, RPS26, RPS29, RPS5, RPS6, RPS6KA2, RPS7, RPS9, RRAGD, RRBP1, RSF1, RSL1D1, RSPO3, RSU1, RTN1, RTN3, RTN4, RUFY3, RUNX1, RUNX1T1, RUSC1, S100A1, S100A10, S100A11, S100A16, S100A6, S100B, S1PR2, S1PR3, SALL1, SALL2, SAMD11, SAMD4B, SARAF, SASH1, SAT1, SATB1, SBK1, SCARA3, SCARB1, SCARB2, SCARF2, SCD, SCD5, SCG3, SCGB3A2, SCN3B, SCRIB, SCRT1, SCRT2, SCUBE3, SDC2, SDC3, SDC4, SDCBP, SDK2, SEC14L1, SEC61G, SECISBP2L, SELENOK, SELENON, SELENOP, SELENOT, SELENOW, SEMA3B, SEMA3C, SEMA3G, SEMA4C, SEMA4D, SEMA4G, SEMA5A, SEMA5B, SEMA6A, SEPTIN10, SEPTIN11, SEPTIN3, SEPTIN6, SEPTIN7, SEPTIN9, SERBP1, SERF2, SERINC1, SERINC3, SERPINA1, SERPINE1, SERPINE2, SERPINF1, SERPINF2, SERPING1, SERPINH1, SESTD1, SET, SETBP1, SEZ6L2, SFRP1, SFRP2, SFXN2, SGCA, SGMS1, SH2B3, SH2D3C, SH3BGRL, SH3BGRL3, SH3GLB2, SH3KBP1, SH3RF1, SHANK3, SHD, SHH, SHISA2, SHMT2, SI, SIK1, SINHCAF, SIPA1L2, SIRAL2, SIRT2, SIX1, SIX2, SIX3, SKA2, SKIL, SKP1, SKP2, SLC16A1, SLC16A3, SLC1A3, SLC20A1, SLC22A17, SLC25A1, SLC25A23, SLC25A25, SLC25A4, SLC25A41, SLC25A5, SLC25A51, SLC25A6, SLC29A1, SLC2A1, SLC2A11, SLC2A12, SLC2A13, SLC2A3, SLC35F1, SLC38A1, SLC38A11, SLC38A2, SLC39A6, SLC3A2, SLC41A1, SLC44A1, SLC44A4, SLC48A1, SLC6A1, SLC6A8, SLC7A11, SLC7A8, SLF2, SLIT2, SLIT3, SLITRK6, SMAD6, SMAD7, SMARCA4, SMARCB1, SMARCC1, SMARCC2, SMARCD1, SMC3, SMC4, SMC6, SMG7, SMIM24, SMS, SMTN, SMTNL2, SNAI1, SNAI2, SNAP25, SNN, SNRPB, SNRPF, SNRPN, SNX3, SOCS3, SOD2, SOD3, SORBS2, SORL1, SOST, SOX10, SOX11, SOX12, SOX2, SOX21, SOX4, SOX5, SOX6, SOX8, SOX9, SPAG9, SPARC, SPARCL1, SPATA13, SPATA6, SPATS2L, SPCS2, SPG21, SPINK1, SPINT1, SPINT2, SPOCK1, SPOCK2, SPON1, SPON2, SPP1, SPRED2, SPRY1, SPRY2, SPRY4, SPTAN1, SPTBN1, SQSTM1, SREBF2, SRF, SRGAP1, SRGAP2, SRGAP3, SRGN, SRP9, SRPX, SRRM4, SRSF9, SSBP3, SSR3, SSR4, ST14, ST3GAL1, ST3GAL6, ST6GAL2, ST6GALNAC2, ST6GALNAC3, ST8SIA2, STAB1, STARD10, STARD13, STARD3NL, STAT1, STC1, STC2, STK24, STK26, STK39, STMN1, STMN2, STMN3, STMN4, STOM, STON2, STOX2, STRA6, STRAP, STT3B, STX12, STX3, STX7, STXBP1, STXBP6, SUCLG1, SUGP2, SULF1, SULF2, SULT1E1, SUN2, SUSD5, SV2A, SVIL, SYAP1, SYDE1, SYNE2, SYNGR2, SYNPO, SYP, SYT1, SYT11, SYT5, TACC2, TACSTD2, TAGLN, TAGLN2, TAGLN3, TANC1, TAOK1, TAPBP, TAX1BP1, TBC1D1, TBCB, TBX2, TBX21, TBX3, TBXAS1, TCAF1, TCEAL3, TCF21, TCF4, TCF7L1, TCF7L2, TCIM, TDG, TDP2, TEAD3, TECR, TENT5A, TERF2IP, TES, TET3, TFAP2A, TFAP2B, TFF3, TFPI, TFRC, TGFB1I1, TGFB3, TGFBI, TGFBR2, TGFBR3, TGIF1, TGM2, TGOLN2, THBS1, THBS2, THOC6, THRB, THSD4, THSD7A, THY1, TIMP1, TIMP2, TIMP3, TIPARP, TJP1, TJP2, TLCD3B, TLE1, TLE3, TLE4, TLE5, TLN1, TM9SF2, TMA7, TMBIM1, TMBIM6, TMCC3, TMCO1, TMED4, TMEM106B, TMEM123, TMEM132A, TMEM132C, TMEM150C, TMEM158, TMEM176A, TMEM176B, TMEM205, TMEM231, TMEM245, TMEM41A, TMEM47, TMEM50A, TMEM52B, TMEM59, TMEM97, TMPRSS4, TMSB10, TMSB15A, TMSB4X, TNC, TNFAIP3, TNFRSF10B, TNFRSF10D, TNFRSF12A, TNFRSF19, TNIK, TNIP1, TNKS, TNNI1, TNNT1, TNNT2, TNPO1, TNPO2, TNRC6B, TNS2, TNS3, TOB1, TOMM20, TOP2A, TOP2B, TOX3, TP53I11, TP53INP2, TPBG, TPGS2, TPI1, TPM1, TPM2, TPM3, TPM4, TPP1, TPPP3, TPT1, TPX2, TRABD2B, TRAF4, TRAK1, TRAM2, TRIB1, TRIB2, TRIM2, TRIM24, TRIM33, TRIM8, TRIO, TRPC6, TSC22D1, TSC22D2, TSC22D3, TSHZ1, TSHZ2, TSHZ3, TSN, TSPAN12, TSPAN13, TSPAN18, TSPAN3, TSPAN31, TSPAN32, TSPAN6, TSPAN7, TSPAN8, TSPAN9, TSPO, TSPYL4, TTC3, TTC31, TTL, TTN, TTR, TTYH1, TUBA1A, TUBA1B, TUBA1C, TUBB, TUBB2A, TUBB2B, TUBB4A, TUBB4B, TUBB6, TXN, TYRO3, UACA, UBA1, UBC, UBE2C, UBE2H, UBE2I, UBE2K, UBXN2B, UBXN4, UCHL1, UCMA, UCP2, UGP2, UNC5B, UNC5C, UNCX, UQCRFS1, USB1, USH1C, USP11, USP22, USP25, USP36, USP9X, UTRN, VAMP2, VAMP5, VANGL2, VASH2, VASN, VASP, VAT1, VAV3, VCAN, VCL, VDAC2, VEGFA, VEZF1, VEZT, VGLL2, VGLL4, VIL1, VIM, VKORC1, VMP1, VPS13C, VPS28, VSTM2L, VSTM4, WASF1, WASF2, WASF3, WBP2, WDR1, WDR11, WDR12, WDR13, WDR45B, WEE1, WFDC2, WLS, WNK2, WNK4, WNT4, WNT5A, WNT7B, WRNIP1, WSB1, WT1, WWC2, WWP2, WWTR1, XBP1, XKR7, XPR1, XRCC5, XYLT1, YBX1, YBX3, YPEL3, YTHDF2, YWHAB, YWHAE, YWHAG, YWHAH, YWHAQ, YWHAZ, ZBED3, ZBTB10, ZBTB38, ZBTB7A, ZBTB7C, ZC3H12A, ZC3HAV1, ZCCHC24, ZEB1, ZEB2, ZFAND3, ZFHX2, ZFHX3, ZFHX4, ZFP36, ZFP36L1, ZFP36L2, ZFTA, ZIC1, ZIC2, ZIC4, ZMIZ1, ZMIZ2, ZMYND8, ZNF106, ZNF185, ZNF24, ZNF292, ZNF385A, ZNF395, ZNF428, ZNF44, ZNF462, ZNF503, ZNF516, ZNF608, ZNF618, ZNF664, ZNF703, ZNF711, ZNF91, ZNRF1, ZNRF3, ZSCAN18, ZSWIM6, ZYG11B, ZYX
Column: mmc3.xlsx-landscape-Unnamed_0
Caption: into 17 cell types (Figure 1C) and annotated using typical cell-specific markers (Figure S1B; **Table S2**)  Table S2. Markers for cell annotation, related to Figures 1 and 2

Paper: PMC10724075 (part 1 of 5)
